Paper: PMC7387431
Source: Rummagene, which extracts columns of genes from supplementary tables. Genes are given as human symbols even where the study used another organism, and not in the table's order.

Column: fcimb-10-00361.nxml--Transcript; fcimb-10-00361.nxml--Unnamed_5
Caption: 76 cellular genes were consistently dysregulated across all transcriptomic and proteomic experiments (Figure 3; **Table 1**)  Dysregulation of cellular transcripts and proteins in RNA1.2 mutant-infected cellsΔTATAGeneTPRG1LRAB14API5RRP1BUBFD1PPP4R1TSPYL5SUMF1RMI2CTNNBIP1OSBPL10GRB2PROSCATXN7L3BUSP10FUBP3TMEM87AGLOD4ELOVL5MT1F
Genes (20): RMI2 GLOD4 UBFD1 PLPBP ELOVL5 PPP4R1 CTNNBIP1 SUMF1 TSPYL5 MT1F OSBPL10 API5 TPRG1L ATXN7L3B RRP1B RAB14 TMEM87A FUBP3 GRB2 USP10

Column: Table_4.XLSX-Suppl_Table_4-Unnamed_1
Caption: genes were consistently dysregulated across all transcriptomic and proteomic experiments (Figure 3; Table 1; **Supplementary Table 4**)  Click here for additional data file
Genes (76): IFRD1 RAB7A GPT2 AMPD3 USP10 CDC37L1 API5 GOLGA4 FGFR1 USP14 PARP1 ERI1 METAP1 ELOVL5 TNFRSF10D CLIC6 RAB14 RABGAP1 COL1A1 PPP4R1 TMEM87A CCND1 RRP1B CHAC1 SEL1L3 GLOD4 GOLGA2 CARS1 UBE2K SPAG7 UBFD1 ARL8B PLPBP HCCS GRB2 MFN2 CTNNBIP1 SNX12 G3BP2 NPEPPS APP FUBP3 ATXN7L3B ID1 UBE2Z COL1A2 MTHFD2 C10orf88 HSPA4L OSBPL10 RCAN1 NUSAP1 TPRG1L USP24 DDX18 F11R CLASP2 ENTPD6 RASSF1 FAM107B SLC2A3 SUMF1 RMI2 SULF2 PLPP3 MORF4L1 ATP6V1C1 SPAG5 SUN2 NECAP1 FEN1 THBS1 TSPYL5 MT1F ARF1 SDCBP

Column: Table_3.XLSX-Suppl_Table_3-Unnamed_8
Caption: and ΔTATA-infected cells in comparison with WT-infected cells (p < 0.05; Supplementary Figure 1; **Supplementary Table 3**)  Click here for additional data file
Genes (208): RCN2 GLOD4 RFLNB HTRA3 AFF3 TPRG1L CTSZ NUDT4 APOBEC3C ATP6V1C1 H2BC12 SPAG7 GZF1 TUFT1 CDT1 G3BP2 SAR1A IGFBP5 ATP5MC1 TSPYL5 FEN1 CDC37L1 GCA MGAT5 RAB7A FGFR1 TNFRSF10D MT1F SYNCRIP OBSL1 CD55 H2AC21 CKAP2 BMS1 MARCHF5 ID1 MRPS16 SWAP70 RABGAP1L API5 CDC42 MFN1 PPP2R5C SDC4 HABP2 PRELID1 CAND2 SLC2A3 ETF1 CAST AGA PTK7 TCEAL3 ENTPD6 RRP1B UBFD1 STING1 NDUFAF8 USP24 FAM107B ALDH1A3 AMPD3 CLIP3 TNC PLPBP CBX8 CHAC1 TSN USP10 CRISPLD2 CIRBP VGLL4 RNF213 CIP2A ELOVL5 STX11 COL1A1 SEPTIN11 NECAP1 KCTD6 CLSTN1 ALPK2 CRIP2 LRP1 HCCS SLC39A11 DIAPH1 SUMF1 GOLGA4 SYPL2 E4F1 GRB2 SLC38A2 TACC3 ARF1 RMI2 DDX42 PALS1 ACACA FABP3 BICD2 PLS3 GNA12 MACROH2A2 MBP NCOA3 MKI67 BAG2 NUCB1 NUSAP1 RABGAP1 FAM204A SULF2 APOH CRYAB F11R RASSF1 TRIM4 DESI2 CENPF SMUG1 C10orf88 TRAM1 NSUN2 USP7 SUN2 ETNK2 ARF5 FAM133B GABARAPL2 FUBP3 S100A10 FIS1 DDX18 RAB14 REEP6 PPP4R1 SCAMP3 ACTN1 H1-4 SCD NPEPPS JARID2 APP PTGS2 SNRPD1 UBE2K VSIR MTHFD2 SHROOM1 THBS1 CTNNBIP1 PARP1 METAP1 KIAA0513 LPAR1 SPAG5 IGF2BP1 AHNAK2 CCND1 CARS1 PCNT EFHD1 MORF4L1 GFPT1 RCAN1 GOLGA2 OSBPL10 CDH11 OGA TMEM38B CLASP2 UBE2Z SEL1L3 MMP1 HSPA4L CBFB TXLNA SEPTIN7 PLPP3 CGAS CLIC6 PCYT1A TNS3 SNX12 ERI1 SDCBP RNASET2 B2M LEMD2 H1-5 NRP1 FDPS USP14 SLC12A6 CYRIB COL1A2 TMEM87A ADM IFRD1 ATXN7L3B MFN2 GPT2 TLE4 ARL8B SSR3 SOD2 TGFBR3

Column: Table_2.XLSX-Suppl_Table_2-Unnamed_1
Caption: comparison with WT-infected cells, of which 22 were common to both mutants (Figure 2C; **Supplementary Table 2**)  Click here for additional data file
Genes (31): LYPLA1 PFDN4 FOXN2 SCOC UBE2D1 KLHL15 LIN7C SPRED1 TMED7 LYSMD3 SPTSSA RAP2C TMEM263 RNF138 SCN3A DNAJB14 TMEM47 DIPK2A PTAR1 SGPP1 HSPA1A GMFB YOD1 TFPI2 SP4 ID1 PET100 SCAMP1 DHRS2 IMPA1 TMEM65

Column: Table_2.XLSX-Suppl_Table_2-Unnamed_5
Caption: comparison with WT-infected cells, of which 22 were common to both mutants (Figure 2C; **Supplementary Table 2**)  Click here for additional data file
Genes (46): TMEM47 SCAMP1 SGPP1 IL6 KLHL15 PPIG SOD2 TFPI2 CXCL10 CPEB2 CTSS SPRED1 SNRPF BATF2 CSF3 RPL37 IMPA1 TRAF1 LYPLA1 DNAJB14 SLC12A7 CXCL8 TMEM263 EREG RAP2C TMA7 SOWAHC RNF138 CCDC126 ESM1 DIPK2A GBP4 GMFB CMPK2 PMAIP1 RSAD2 SCOC HSPA1A TMED7 SPTSSA RFK UBE2D1 TMEM65 LIN7C CXCL11 ID1

Column: Table_2.XLSX-Suppl_Table_2-Unnamed_9
Caption: comparison with WT-infected cells, of which 22 were common to both mutants (Figure 2C; **Supplementary Table 2**)  Click here for additional data file
Genes (22): DIPK2A RNF138 TMEM47 SPTSSA TMEM263 ID1 SPRED1 SGPP1 GMFB HSPA1A TMED7 UBE2D1 LYPLA1 RAP2C DNAJB14 TFPI2 SCAMP1 TMEM65 SCOC LIN7C IMPA1 KLHL15

Column: Table_2.XLSX-Suppl_Table_2-Unnamed_15
Caption: comparison with WT-infected cells, of which 22 were common to both mutants (Figure 2C; **Supplementary Table 2**)  Click here for additional data file
Genes (1153): CHRM2 TACC1 SUCLG2 MTFR1 TAB2 GATAD2A THBD TAC1 KRTAP2-3 ANO9 LCK GM2A BECN1 LAYN MPI NID2 COL13A1 ADM2 RAB37 UBE2D3 TBC1D9 TANC1 DTX3 TRIM22 MGAT2 COL3A1 OAS1 OBSCN POLE3 COL5A1 SLC1A4 YIPF4 TPRG1L PERP GUCA1A PLEKHG5 SLC31A2 SLC29A2 EFEMP1 TRHDE LINGO1 RALBP1 PITPNB SLC38A3 QPRT UBE2Z PLS3 OPN3 GPR3 CCND2 CASP7 PRPH2 ERI1 NAA35 KIF3B MAOA CLPTM1L APOE PLEC SDCBP POLR3F TCF12 ATP6V1B2 CCN1 KDELR1 RRAGD S1PR1 REEP6 IFITM3 PLA2G3 GGCT LTBP4 CYP51A1 OGFR PDCD6 BCAT1 MT1X DACH1 ADAMTS7 KDELR2 BTBD8 TRO DNAJC10 LARP4B MAPK9 MGAT5 LOC728392 CTSC SDF2 LANCL1 COL18A1 CACUL1 AP3D1 SYBU GPX3 DGKA MATN2 AP3S1 HES5 C1QTNF4 CERT1 PDGFRA COLGALT2 MT1E ELOVL5 ARHGEF10 MOB1B RCN2 PDE4B SRRM3 MAML2 TRPM4 MX2 BRCC3 SLC39A9 FN1 HOOK1 EPS8L2 BEND7 ASB1 STON1 MYCT1 SLC39A6 DESI1 ATG12 CALM1 PCYOX1 IFIT1 CCL2 CCDC80 EIF4EBP2 API5 GPAM DNAJB4 LRP5 ABHD5 TMEM9B GALNT5 TAB3 CHSY3 GRB2 CNIH2 MAPRE2 CCDC28A PKDCC GAS1 SLC4A3 RASSF2 LSMEM1 APP SCARB1 WIPI2 NPTXR DLGAP3 HYOU1 COPZ1 PPHLN1 DKC1 HIGD1A PSEN2 TMEM181 YIPF1 RRP1B CCNDBP1 FBXW11 SERPINB7 HMGB1 HOXC13 SULF1 CHIC1 TRIML2 PPM1J CMBL SUMO3 SEMA3B ICAM5 UBA7 WBP1L COL5A3 SLC1A5 MYH14 MAF SSBP3 MATR3 HSDL2 PPP1R1A PXDN RAB22A UBE2K ARL5A SMAD2 CXCL14 GALNT12 GOLGA4 RAB3GAP1 CXCL12 SLC38A9 CLASP2 IFRD1 GOLGA7 POFUT2 PPFIA3 CTNNBIP1 ATP10A TCEAL2 TMEM151A TRABD2A VWA1 PLK1 SCUBE3 BAHCC1 STARD13 EMP1 VPS26A KCMF1 NECAP2 IL2RB STING1 KIAA1549 MLXIPL POMP APCDD1 COL6A1 AGAP5 GNE FLRT2 PAFAH2 MYPN SPG21 TNS1 PIP5KL1 CDH11 MBD2 RTN4RL1 STX11 OLFML2A GID4 SNX30 GMCL1 TCIRG1 RMI2 KDM6A HBEGF ARPC5 SLC39A10 OLFM1 MGAT3 GRPEL1 ABCA3 FAM107B METAP1 SLC18A2 IFIT2 MARCHF5 ASAP3 CNN3 PRICKLE2 CDC37L1 DSG2 TPM1 RNF19B MESP1 TMEM167B LAMB1 GTF2H1 B3GALT6 COL11A1 MEIOC LRIG3 AFAP1L2 CIT RUFY1 KCNQ4 SCARF2 SHISAL1 IGF2 SEC31B TRIB3 GDI2 FAT4 C1orf116 ATP8B3 ABCA2 CCDC88B NT5C2 EARS2 CFL1 LOX CNTFR ADRB2 USP12 TTC19 COL1A1 SYNGAP1 PLAAT1 MMP11 B4GALNT4 RPUSD4 HID1 KCNK12 PNMA3 WFDC1 MOV10 SNX12 BORCS6 CD83 LRRC20 CDC42 GPT2 DNM1L RABGAP1 SLC25A30 MEDAG ZNF469 TSEN15 PRRX1 SYT1 ITGA4 MMP14 SIPA1L2 ZCCHC10 NME3 PARP10 HSPA4L LTBP2 CAMLG MAGEF1 SLC38A7 PAPSS2 TTYH3 MYOF LARGE2 THOC3 FOXO4 TYW2 RND1 CYB561 MFN2 NOTUM PLXNB3 NFE2 RPL15 SPRYD3 PIM1 RAB11A IGFBPL1 FBXO21 ACP1 PLPPR4 OSR1 INA NEIL1 MGARP ATP8B1 USP6NL SDC1 SEL1L3 NAXD PRCP NIPSNAP1 GALC GABBR2 FBN1 CHRNA7 ATXN7L3B WNT1 APLP1 CPA4 ADAM19 CAST PSG5 DDHD2 ARRDC4 ACSL4 OBSL1 WDFY2 LZTS1 HOPX ETV5 CHPT1 THY1 OAS3 KRTAP1-5 RIPPLY3 SALL2 IPO8 ADAM33 EDN1 TRMT10A RGL3 FCF1 APPBP2 DLG3 HELZ2 COX6B2 MMP17 UBFD1 OSBPL1A RIMKLA RRAGB OLFML3 TNFRSF11B AMPD3 CCDC25 ETF1 TIMMDC1 VBP1 PSMD10 CDCA7 SHOC2 C9orf78 PDZD8 STIM1 GNB1 USP19 NECAP1 COX19 ABI2 GBP3 PRDM1 LIMCH1 UNC5D ADGRG6 KCTD12 CPEB1 RGS16 ZDHHC14 LRP1 EBF1 SPATA20 ADGRB2 KCNAB3 DYNLL2 RCOR2 PGGHG LRFN1 ENTPD6 ALDH1A2 TMEM119 TNC NRBP2 SYT3 MAD2L1BP PGRMC1 ADAM11 NIPSNAP3A CCND1 FOXF1 AMFR COG6 KISS1 CAND2 THBS1 BZW2 DHX40 CHMP5 STAC2 RTN3 TUFT1 TMEM87A COL14A1 SCAMP5 ADAM8 SV2A GSTCD IFI44L CUL4A STT3B SAMD9L IFITM1 ATXN7L3 TSLIG2 PTGS1 SMAP2 NUDT7 PREP YKT6 C10orf88 CALCB F3 CDC50A PDE8B C9orf72 RAB7A ISCA1 TCAF1 FIBIN PDRG1 CACNG7 RAB11FIP4 RSL24D1 GOLGA8A PARP1 COL2A1 DUSP5 AMOTL2 ENTPD2 VGLL3 STK24 ADRA2B RNF41 WDR45B TBC1D13 RNF150 SPTB LAPTM4B OLAH IGFBP4 SCYL2 GNA14 MORN4 HCCS NPTX2 RSU1 TCTN3 AK4 SBK1 PRTG GPAT4 MAGI1 NRIP3 ANPEP PCDH18 ATP6V1C1 BOC DYNC1I1 TUG1 LDLR RCAN1 TMEM59L USP3 SERPINH1 ELOA TCAIM NFE2L1 H1-0 STC2 FAP RNF125 CDK8 BST2 MORF4L1 CCNO C1QL1 KITLG SUCLA2 PTGES TUBGCP6 UHRF1 AMN BMPER MEX3B CACHD1 CHCHD4 TRAPPC6B SELENOI CYP2S1 PDLIM3 ITGAV FAM169A LUM PLPBP RPS28 MYD88 SCD5 SLCO2A1 PNMA2 CCDC69 PPP3CA ATP6V1E2 CDK2AP1 DCUN1D1 RALB PTPN4 CCNK AMMECR1L TMEM33 NOLC1 LAPTM4A CHMP4C CCSER2 PDGFRB SLC22A31 PPM1A SPAG7 PTCD3 ZFAND2A FMNL1 SSTR1 STK38 CDH3 ABHD17B SOCS7 ARF1 RAB1A F2R DENR HOXB9 ARSJ ZNF134 PRKCB ACTG2 SMPD1 SPOCD1 UBR1 GBP1 COL4A2 BKGD MXRA5 LMAN1 DCAF10 FSTL1 DENND3 TGFBR1 GAS6 LGALS3BP RFC5 HOXA10 NTN1 COL5A2 ANKRD1 SGMS2 PDGFRL SUMF1 SPAG5 UPRT E2F7 LIG1 GALNT2 ERAP2 LMO1 MIB1 LYNX1 ANP32B PCSK4 ENPP4 COL9A2 IL7R ARPC5L AMER1 PPT1 MAP1LC3B PLPPR3 NLGN2 COQ5 TDRP CCNA1 DUOXA1 MOB1A NIPAL4 ACTA2 IFI35 TCF7 TTC13 PRPF4 PPIH TSPAN13 CHP1 EHD3 TNFRSF18 OGDHL TRIM55 ADAMTSL5 BEGAIN GGT7 LGALS9 UBE2B PIK3C2B LOXL2 LONRF1 SRGN SINHCAF ACTR2 COMMD8 STAC MAST3 STK25 ESYT2 TXN2 TPM2 LRP4 TES NDEL1 HNRNPA3 CCNJL MPC1 TERF2IP SEMA3C COL4A1 ESRP1 FOXP1 ID1 APCDD1L MYCBP SUN2 PTH1R ZRANB2 MAPRE1 KLHL30 MT1G DNAJC3 FGFR1 MAP3K7 MADD ANKIB1 PCMT1 PSAT1 FBN2 IFIT3 SEMA3A LRRC8D SLC7A5 LNPK MTHFD2 FAM171A1 MAL NYNRIN STMN1 BCAS2 DKK1 SAMD9 PEG10 ANP32E CYFIP2 F11R SH3BP1 NLGN1 SFRP1 PDZD4 UNC5A PRKAB2 KCTD3 PRSS23 USP14 NAA30 SRXN1 SELENON YWHAB KANK3 OAZ2 MX1 BNIP3 ARSA PDPN CNOT11 OXTR GZF1 KPNA1 H2BC5 FUBP3 MFSD1 UBE4B P4HA3 ZWILCH PDCD1LG2 ARPC1B RFFL SLC25A46 XAF1 HRH1 ASNSD1 RIPOR2 PDLIM5 ZBTB2 SESN2 SPON2 PIF1 SLAIN2 SLC7A1 MAFB NT5E APOBEC3C NUSAP1 TNS3 SEC24B MRPS35 NMRK2 SSU72 BCL2L1 CPXM1 SH2D5 USP10 AKIRIN1 CHMP2B CDA SCUBE1 TARDBP KIRREL1 TSPAN3 TGOLN2 DLL3 DPH3 COPRS SH3RF2 AQP1 DDX47 SHLD2 SCAMP1 CCBE1 HECW2 SLC27A6 DCHS1 MBTPS2 TMEM268 PCSK9 ANTXR1 MXRA8 AP3M2 KRT19 MAN2A1 MYL9 KLC2 PCK2 THBS2 NELL2 SP110 CD248 WSB2 MAPK8IP2 SLC4A5 PEBP1 SLC16A2 PPP1R2 HSPA1B ZFPL1 CSRNP2 FLOT2 KIRREL2 ZDHHC9 C2CD4C HOXA3 TAGLN SERPINB9 RNF208 FEN1 RPS6KA3 PPCDC POLR2C DNAJB6 NR4A2 VSIR ANKRD13C ATMIN MTPN PYURF GORASP2 PPP1R14A UPF3B GOLT1B C8orf33 PTK7 RIMOC1 STC1 PPP4R1 ZNF470 ARHGDIG MT1F CLCNKA GOT1 CSPG4 MYLK SACM1L EIF4B CDS2 WTAP COL16A1 CCN2 FZD1 SP6 SEPTIN7 NUDT13 UPP1 RASA3 UBE2D2 LHX2 TTL IFIH1 TNRC6A ZNF664 NEDD9 LMBRD2 SDC3 CHORDC1 SLC10A4 TGM2 HSPG2 YWHAH SLC41A2 TTC33 OPLAH LMOD1 CGN RNF14 TSPAN7 SKI GIPC3 SEC11A GNAZ RBM15B SYNPO2 WNT7B RIDA PTMA TGFB2 H2AC6 SLC2A3 KIF26A ALDH1B1 ALG12 ZFP36L2 ARHGAP33 TPPP SCARB2 ITPR1 LAMC3 IFI27 PCYT1A HMGB3 PDIA6 NCBP2AS2 ARHGAP4 TVP23B RCOR1 HADH ANGPT1 COL7A1 USP24 FXR1 ALPK3 MAGEH1 MRC2 TMED3 PLAU SHANK1 DNAJC5 SNX4 MAPK8 CRIPT AGRN SLC38A4 MKRN1 L1CAM SH3BGRL2 PMEL SPINT2 GOLGA2 NSUN2 PPP3CB EML1 MAP3K6 POLQ CAMK2N1 SRD5A1 BMP4 ANKLE1 ZNF423 HR LIN7C IGFBP3 PTPRD NEDD1 SEPHS2 MT1H NFE2L3 SULF2 CCDC9B STK4 OSTM1 EPHB6 CLIC6 PRDX3 ARHGEF28 GPR180 CROCC PSMB9 NUDT4B CARS1 C1QTNF1 EMILIN1 SELENBP1 COL27A1 UBE2L6 FN3K DDX18 KBTBD6 PGRMC2 MATN3 GFPT1 LSM4 CREB3L1 WASF1 OAS2 SLC29A1 TNFRSF10D RAB5B MAP2K1 CHCHD7 FXYD6 CNIH1 RASSF1 ENHO WNT5A SERPINE1 LRRC47 KRT81 HFE ANKRD46 DZANK1 TMTC3 SEMA6D TMEM178A LAMA5 NDRG4 HMGA2 CDC14B HSD11B2 APMAP RGS20 MED4 PLPP3 PAK2 INSR SPON1 ALDH6A1 DRD1 NOTCH3 DNAJC9 AMOT STEAP3 PRKAG2 MANSC1 GCH1 ARL8B USP7 PLLP RELCH CRIM1 ANKFY1 EIF2AK3 GBGT1 SERPING1 BMF ZNF275 NID1 DPYSL5 ABCB9 SLIT3 FLT4 TSC22D3 CD82 TM4SF1 RCAN2 PMEPA1 P3H2 ADAMTS10 LTK CHML PARD3B MLLT11 CALCRL CPD AKR1A1 SECTM1 PACSIN2 SPX GLI2 ABAT GABPA THAP1 FNDC1 CDC25A SHISA8 GLOD4 G3BP2 UNC50 PREX1 ISG15 MAMDC2 SRP72 UHMK1 QDPR MSANTD4 C4orf33 COL1A2 MYADM PALM COL12A1 SPATA31H1 RAB14 GRID1 STAMBP ADAR SBNO1 CORO6 RARS2 TNFRSF11A CEP20 SYT17 GNPDA1 OSBPL10 AKAP11 LMTK3 BCL11A CHAC1 OGA ASPM TUSC2 CAPZA1 TSPYL5 DESI2 YWHAG PTPRU ITGA11 SRPRB SCARA3 FCHO2 LPGAT1 KIFC2 MTMR4 NPR1 FBXL16 LBH IFITM2 TRIM14 NPEPPS FAM120A MORF4L2 FAM167A ARHGAP17 FUOM JAM3 EXOC2 IGFBP5 ARHGEF17 ALCAM PTPRS NCOA3 PLRG1 PTN DHCR24 MEGF6 HSP90AA1 ADAMTS1 SLC25A10 PFKP CPNE7 GALNT16 TRIQK B4GALT1 PIANP SMIM1 TGFB1I1 TRPV2

Column: Table_2.XLSX-Suppl_Table_2-Unnamed_19
Caption: comparison with WT-infected cells, of which 22 were common to both mutants (Figure 2C; **Supplementary Table 2**)  Click here for additional data file
Genes (637): ARHGAP33 ENPP4 INA DACH1 GAL DOK3 PEG10 SKI TPRN ARPC1B SESN2 FSTL1 ABAT MKRN1 STK25 GALNT12 UBFD1 ATP6V0C PSENEN GGCT RALB TVP23B P4HB GATAD2A WDR45B TSPAN3 RPS29 UCHL1 RNF19B DEPDC1 CCNA1 CNTRL YKT6 H3C4 NPTX2 USP24 YBX2 IGF2 COL1A2 GCA UBE2B PHLDA2 GIPC3 SASS6 CALM1 KIF20B API5 ANKFY1 COL2A1 NELL2 PGGHG PPP1R2 TPR AP3S1 PLPBP PMEPA1 SLC22A31 PRDX3 KLC2 COL3A1 TSPAN13 WIPI2 SCARA3 ASAP3 TRIM2 NAA30 VWA1 GPR180 MT1E RAB11A CLASP2 EIF2AK3 CTNNBIP1 MRPS35 PFKP GALNT2 USP19 ARF1 HSPBP1 LRRC47 AMFR PHTF2 P3H2 TSEN15 FAM167A FEN1 ASNSD1 FUBP3 ZFPL1 GABBR1 CCND1 KPNA1 SOD2 RND1 EML1 CHAC1 TIMP4 G3BP2 CARS1 NUDT15 MEGF10 FAM120A COX6B2 CXCL14 PNMA2 OAZ2 C8orf33 MBTPS2 LIN7C AMMECR1L EHHADH CTSC UBE4B ALDH1A2 ZNRD2 AKR1B1 SRD5A1 RMI2 PCYOX1 MAD2L1BP IFIT5 SLC31A2 PIM3 PRKAG2 PDCD6 FBN1 TOP2A JAM3 COMMD8 CEBPB S1PR1 EML4 RCOR1 GDF15 GNAZ YIF1A PPT1 CDC50A GPC6 HCCS DESI2 ARL8B SCUBE1 TERF2IP PIM1 PANX2 TRIQK ZC3H13 HBEGF AK4 SLC18A2 ATXN7L3 SLC16A7 TSLIG3B LAPTM4B MFN2 NEDD9 POFUT2 CHMP5 PMEL APPBP2 LSMEM1 MAP2K1 ROR1 PLPPR4 PNMA3 NIPSNAP3A AP2S1 NXT1 H2BC5 SPAG7 SNX12 PPP1R1A PTGS1 CFL1 CCNDBP1 ECI1 HOXA10 CYP51A1 FBXO17 IER3 GOLGA7 PSAT1 LONRF1 OSGIN1 YWHAH RASSF1 CHMP4C PAPSS2 RPUSD4 SCARB2 ENKD1 SP6 BLVRB ATL1 ATP6V1B2 CDC42EP2 CCBE1 PACSIN2 GOLT1B RAB7A CDC37L1 ANKRD13C ELAVL2 SEL1L3 RPUSD1 DENND5B SRPRB TNFAIP3 METAP1 DYNLL2 ISL2 DLGAP5 KNL1 CAMLG MAP1LC3B IFITM2 ISCA1 CUL4A STK24 H2BC12 RPS28 BCAT1 KIRREL2 CDK8 NID2 NCBP2AS2 ADRM1 C1S PALM F11R MFSD1 DRD1 GRPEL1 WSB2 BLOC1S2 GOLGA4 NFE2L1 MYOF KITLG ID1 SYNPO2 COX19 COL12A1 HOPX PSMD8 C19orf38 GRAMD1C ADAM33 GALC SUN2 PPP4R1 ADAM19 SPINT2 KCTD12 ERI1 TMEM167B RUFY1 SEMA6A COL27A1 PGRMC2 ABHD17A DNAJC5 SEMA3A BEND7 RBM15B SELENOI SSU72 TTC13 SLC41A2 ITGAV CBX4 TMEM87A RRP1B ALDH7A1 SLC25A30 ZNF787 CACNG7 NRBP2 PDGFRA DDX18 OSTM1 SLC6A12 ASPM TSC22D3 CNIH1 JOSD2 TUSC2 GLOD4 GNPDA1 BEX3 TSPO MSH6 LNPK C9orf72 MAP1S MT2A FAM107B ZBTB2 COL5A2 UBE2S USP14 PLPP3 SHISAL1 LIMCH1 RAB3D SDCBP SPAG5 ETV5 PGLS SBNO2 COL11A1 CHSY3 ARPC5 KNTC1 ATP6V1G1 AKR1A1 BUB1B IER2 SCAND1 AP5Z1 CHMP2B MOB1A ARHGEF18 AP3M2 ITGA4 MTHFD2 PDE8B CHP1 GMCL1 B3GALT6 MOB1B HOXC13 PARP1 WBP1L DNAJC10 PTPRD APP DEDD2 OXTR MT1F DKC1 SLC2A3 CEP20 SGTA ATP6V0B TDRP LMOD1 PGRMC1 TRIB3 C19orf25 ATXN7L3B MTFR1 SUMO3 GPT2 OSBPL10 SYT1 RTN4RL1 PALM3 CENPF ZNF608 COL5A1 MRPS34 ZNF423 NDUFA11 CERT1 WASF1 TCEAL2 ADM2 FAM53A UNG NPR3 THBD CPA4 HSPA1B DGCR6L H2BC21 TNFSF9 UHMK1 NPR1 RTN3 SULF2 CLIC6 PYCR1 BARD1 SLC1A5 CHPT1 CRIPT RNF125 MTR HRC AKIRIN1 SCD5 FAM222A OSBPL1A SLC39A10 DENR CNOT11 SPG21 MYCT1 CORO6 ERICH5 AMOT RAB13 C11orf96 HOXA3 SMPD1 FCHO2 LRRC8B UPP1 GATD3 TCF12 OLFM1 MAML2 SRM PERP LRRC8D MAFA ZSCAN18 HSP90AA1 VBP1 RHBDD2 CCDC69 CDK2AP1 MAP2K2 NUSAP1 KDELR1 MED10 BCL2L1 SLC29A2 NTN1 AMPD3 CLPTM1L OSBPL2 NPEPPS ZDHHC14 NICN1 TRAPPC6B CAMK2N1 DMRTA2 STARD9 TACC1 MTPN SPNS1 LRRCC1 SINHCAF CENPE RAB11FIP4 OSER1 CALCRL SEMA6D STMN1 MXRA5 RAB14 WTAP APBA3 ADAM21 GPX3 SUMF1 AFAP1L2 FAM169A MGAT2 SV2A SOCS7 PRCP MTMR4 RHBDD3 GDI2 TIMMDC1 ADAR MORF4L1 BORCS6 SLC38A7 RAB3GAP1 MT1M TMEM9B TMED3 TCAF1 MAF LOX SSBP3 RSU1 NUDT16L1 FAM171A1 ENTPD6 SLC3A2 PYURF FLYWCH2 OGDHL COPRS BLM GALR2 BZW2 ACP1 MLXIPL FSCN1 SLC7A1 FOS ADRB1 ELOVL5 MYADM WDR18 COL13A1 CD83 ARHGAP17 TPRG1L PIK3C2B PCK2 GOLGA2 PEBP1 MT1X CPEB1 TSPYL5 STK38 ZDHHC9 LMTK2 RPS6KA3 LMX1B SMAP2 RSL24D1 SERTAD4 RIDA UBAC2 SEC11A MEIS1 EFEMP1 IFRD1 KCMF1 C2CD2L OLAH MMP11 COL7A1 NAA35 TBC1D13 AP3D1 TMEM129 UBE2D2 GNB1 AMOTL2 GCH1 CYP1A1 TMEM150A DESI1 HSPA4L GALNT14 KDELR2 SDC1 NIPSNAP1 NECAP1 RCAN1 GSTCD QDPR HECW2 H2AX NFIA CCDC28A SEPHS2 MFSD12 ANO9 THBS1 PDZD8 RABGAP1 LPGAT1 BCR HLTF SLC7A5 DNAJB6 AKAP12 MT1H GPC4 INHBA EREG YIPF4 H2AC25 LRRC20 DOK5 ARID5B YRDC ATP6V1C1 PPHLN1 ESYT2 GOT1 CXCL8 UACA MGAT3 BNIP3 NFKB2 ARPC5L SLC39A6 SLC39A9 HADH SDF2 C10orf88 ACTA2 H2AC6 HOXB9 CGN POMP FGFR1 LAPTM4A TXN2 FZD3 GRB2 ATMIN CEP192 COL1A1 UBE2K APMAP SLCO4A1 MAGEF1 SPATA31H1 MAL SPINK1 UFL1 ABHD17B MPC1 NDRG4 ATP8B1 ADI1 LSM4 SULF1 USP10 TNFRSF10D OLFML2A THOC3 PDIA6 UBE2Z LOC728392 CCNQ MMP16 CDC34 RBMS3 MT1G SEC31B TTC19 USP12 CCDC88B

Column: Table_2.XLSX-Suppl_Table_2-Unnamed_23
Caption: comparison with WT-infected cells, of which 22 were common to both mutants (Figure 2C; **Supplementary Table 2**)  Click here for additional data file
Genes (461): RRP1B PARP1 CALCRL DNAJC5 OGDHL TIMMDC1 SULF1 DYNLL2 MPC1 NRBP2 PDZD8 TNFRSF10D COL13A1 PPP1R1A ATMIN DNAJB6 C9orf72 SRD5A1 PSAT1 PALM PPHLN1 GIPC3 CCDC28A KLC2 UBFD1 H2AC6 SEL1L3 RCOR1 PTGS1 B3GALT6 STK38 RAB11FIP4 CCDC69 STK25 BCAT1 ABAT SCARA3 BZW2 SEMA6D AMMECR1L NIPSNAP3A SRPRB CARS1 SLC38A7 NPR1 NID2 HOPX ID1 TSPYL5 CDC50A THBS1 GRB2 ARF1 CCNDBP1 SEMA3A PLPPR4 TSPAN3 PGRMC2 AKR1A1 TSPAN13 SYNPO2 NPEPPS RAB11A MTPN UBE4B CYP51A1 QDPR FCHO2 COL7A1 CLIC6 WDR45B TBC1D13 SNX12 GOT1 ATXN7L3 FBN1 HCCS CORO6 ASNSD1 SCD5 CRIPT DNAJC10 LIMCH1 LSM4 CHSY3 CERT1 GPR180 COL11A1 AFAP1L2 SLC29A2 AMPD3 IFITM2 STK24 CDC37L1 NUSAP1 TCAF1 MFSD1 USP12 MOB1B PLPBP IGF2 OLFML2A RTN4RL1 SEC11A SV2A TTC13 OLAH TRAPPC6B COL5A1 PRDX3 CHP1 CHMP4C NECAP1 MAGEF1 LIN7C CCND1 COX19 TRIQK TCEAL2 LONRF1 RIDA PGRMC1 ACP1 NDRG4 SUMO3 PFKP API5 TMED3 APP FAM120A PACSIN2 SPATA31H1 ALDH1A2 PIK3C2B P3H2 GCH1 CHMP5 CHPT1 ZBTB2 RAB14 PDIA6 SOCS7 ZFPL1 SKI RALB TPRG1L RND1 METAP1 CGN NPTX2 MKRN1 APMAP LRRC47 ANKRD13C AMOT RCAN1 NAA30 NCBP2AS2 TACC1 ZDHHC9 ETV5 ADAM19 GLOD4 CNIH1 TMEM87A CDK2AP1 RNF125 F11R OSBPL1A BEND7 DKC1 GOLGA2 OAZ2 ARPC1B MORF4L1 OLFM1 MOB1A MAP2K1 ANO9 FAM107B WBP1L H2BC5 USP10 PDE8B COL1A1 RAB7A ASPM DENR UBE2B LPGAT1 CTSC COL5A2 SUN2 CALM1 ISCA1 STMN1 SESN2 GALNT12 MYADM FUBP3 MT1X COL1A2 CHAC1 SULF2 HOXB9 SLC7A5 MAD2L1BP KPNA1 S1PR1 LAPTM4B TSC22D3 ITGA4 MXRA5 PMEPA1 SCARB2 MT1E UBE2K KITLG ARPC5L COL2A1 AMOTL2 MYCT1 HOXC13 MAML2 RNF19B WTAP KDELR2 SLC41A2 GALNT2 SDC1 TMEM167B SEPHS2 FAM171A1 PRCP FGFR1 MAP1LC3B PPT1 CPEB1 RUFY1 RASSF1 CNOT11 ARHGAP17 LMOD1 MAL SHISAL1 PGGHG RMI2 DESI1 PERP PNMA2 WSB2 PPP4R1 PDCD6 SDF2 CLPTM1L NAA35 PDGFRA PIM1 ABHD17B SDCBP POFUT2 GOLGA4 PYURF NTN1 BNIP3 ESYT2 USP24 HOXA10 ATP6V1C1 USP14 SLC39A10 CEP20 NIPSNAP1 HBEGF OXTR ATP8B1 SPAG5 ADAM33 GDI2 TVP23B PNMA3 COL3A1 RPS6KA3 GPX3 PTPRD C10orf88 PPP1R2 COL27A1 EIF2AK3 CAMLG SLC39A9 SEC31B LOX BCL2L1 PRKAG2 CD83 MFN2 MYOF CCDC88B PCK2 MBTPS2 SLC22A31 ENTPD6 CXCL14 GNB1 MAF CFL1 SLC7A1 RPUSD4 GNAZ SP6 UPP1 ACTA2 RAB3GAP1 HOXA3 CUL4A TDRP TMEM9B SLC39A6 SUMF1 COL12A1 GOLGA7 ASAP3 WIPI2 GMCL1 GOLT1B TTC19 ANKFY1 MT1F VBP1 ARL8B SYT1 TERF2IP WASF1 DRD1 MGAT2 BORCS6 ADAR AMFR MTFR1 SCUBE1 GPT2 ADM2 MTHFD2 ATP6V1B2 AP3S1 MT1G DESI2 KCTD12 CAMK2N1 PAPSS2 KCMF1 OSBPL10 FSTL1 USP19 TCF12 UBE2Z HSP90AA1 SLC25A30 ARHGAP33 UBE2D2 GNPDA1 SSU72 MTMR4 CCBE1 SPINT2 ZDHHC14 MMP11 FAM169A EFEMP1 SPAG7 IFRD1 POMP CTNNBIP1 G3BP2 ELOVL5 ATXN7L3B NEDD9 RSU1 AK4 KDELR1 AP3D1 CHMP2B SPG21 RABGAP1 SELENOI NFE2L1 RPS28 LRRC8D GATAD2A INA KIRREL2 FEN1 YKT6 RTN3 GSTCD SMPD1 PMEL YIPF4 COMMD8 THOC3 HADH ARPC5 ITGAV FAM167A PLPP3 PEBP1 TXN2 YWHAH TUSC2 ERI1 CACNG7 SSBP3 CCNA1 VWA1 COPRS RBM15B MLXIPL TSEN15 GGCT AP3M2 DACH1 SLC2A3 SLC31A2 LOC728392 HECW2 DDX18 HSPA1B MRPS35 APPBP2 HSPA4L CDK8 MT1H LRRC20 LSMEM1 EML1 GRPEL1 PEG10 CLASP2 NELL2 JAM3 LNPK THBD COX6B2 SINHCAF TRIB3 CPA4 SLC1A5 ZNF423 AKIRIN1 ENPP4 RSL24D1 SLC18A2 GALC UHMK1 MGAT3 OSTM1 PCYOX1 LAPTM4A SMAP2 C8orf33
